Source: Rummagene, which extracts columns of genes from supplementary tables. Genes are given as human symbols even where the study used another organism, and not in the table's order.

Genes (15): APBA1, CALCA, CAMK2G, ENO2, GABRG2, KALRN, KCNQ3, MYL9, NCAM1, PIEZO2, PPP5C, PSMC3, SNAP91, SYT2, TJP2
Column: CNS-31-e70255.nxml-TABLE_2-Genes

Genes (16): ADD2, CACNA2D1, CD44, CNN1, EGR2, GABRG2, KCND3, LMOD1, NCAM1, PRX, SCN1B, SCN9A, SNAP91, SPTAN1, SYT2, VAMP2
Column: CNS-31-e70255.nxml-TABLE_3-Gene_symbol

Genes (358): AARS1, ABCC4, ABRA, ACTA2, ACTB, ACTRT2, ADCY9, ADCYAP1, ADORA1, ADRA2C, ADRB2, AIF1, AKR1B1, ALB, ANK1, APP, AQP9, ARTN, ASB3, ASIC2, ASIC3, ATF3, ATF4, ATP12A, ATP4A, ATPSCKMT, BDNF, BMP2, CAB39L, CABLES1, CACNA1A, CACNA1B, CACNA1G, CACNA1H, CACNA1I, CACNA2D1, CACNA2D2, CACNA2D3, CACNA2D4, CACNG2, CALCA, CAMK1, CAMK1G, CAMK2A, CAMK2B, CAMK2D, CAMK2G, CCK, CCL11, CCL2, CCL3, CCR2, CD4, CDC123, CDK5, CHRNA5, CHRNA9, CNR1, CNR2, CNTF, COMT, CORT, COX6A1, CREB1, CRHR1, CRHR2, CRP, CTSS, CTSZ, CX3CL1, CX3CR1, CXCL1, CXCL10, CXCL8, CYP2D6, DCAF8, DOK2, DPYSL2, ELK1, ENO2, EPHB1, ESR1, EXOSC6, EYS, FAAH, FOS, FOXO1, GABBR1, GABRG1, GAD1, GAL, GAPDH, GCH1, GDNF, GFAP, GFRA2, GHRL, GJA1, GJB1, GLA, GLRA3, GNB3, GPD2, GPR55, GPSM2, GRIA1, GRIA2, GRIA3, GRIA4, GRIN1, GRIN2A, GRIN2B, GRIN2C, GRIN2D, GRINA, GRM1, GRM2, GRM3, GRM4, GRM5, GRM6, GRM7, GRM8, HGF, HINT1, HLA-A, HLA-B, HLA-DRB1, HMGB1, HTR1B, HTR2A, HTR3A, HTR3B, IFNA1, IFNG, IL10, IL17A, IL18, IL1A, IL1B, IL2, IL4, IL6, JAK1, JAK2, JUN, KANTR, KCMF1, KCNA2, KCNA4, KCNK1, KCNK10, KCNK12, KCNK13, KCNK15, KCNK16, KCNK17, KCNK18, KCNK2, KCNK3, KCNK4, KCNK5, KCNK6, KCNK7, KCNK9, KCNRG, KCNS1, KCNT1, KCNT2, KCNU1, KCNV1, KCNV2, KCTD1, KCTD10, KCTD11, KCTD12, KCTD13, KCTD14, KCTD15, KCTD2, KCTD3, KCTD4, KCTD5, KCTD6, KCTD7, KCTD8, KCTD9, KLK3, KNG1, LAPTM4A, LIPN, LKAAEAR1, LONP1, LPAR1, LZTR1, MAG, MAPK1, MAPK3, MAPK6, MAPK7, MAPK8, MARS1, MAT2B, MFN2, MGLL, MLN, MMP24, MPV17L2, MPZ, MTOR, MYORG, NAPB, NAV1, NF1, NF2, NFATC1, NFATC4, NFE2L2, NGF, NGFR, NLRP3, NOS1, NOS2, NRXN3, NSG1, NTF3, NTRK1, NTRK2, OPRD1, OPRK1, OPRL1, OPRM1, P2RX1, P2RX2, P2RX3, P2RX4, P2RX7, P2RY12, PCP2, PDYN, PENK, PICK1, PIEZO2, PIK3R1, PIK3R2, PIK3R3, PIK3R4, PIK3R5, PLCB1, PLCB2, PLCB3, PLCB4, PLCD1, PLCD3, PLCD4, PLCE1, PLCG1, PLCG2, PLCZ1, PMP22, PNOC, POMC, PPARG, PPDPFL, PPIG, PRDM12, PRKACA, PRKACB, PRKACG, PRKAR1A, PRKAR1B, PRKAR2A, PRKAR2B, PRKCA, PRKCB, PRKCD, PRKCE, PRKCG, PRKCH, PRKCI, PRKCQ, PRKCZ, PRKD1, PRKD3, PRKG1, PRX, PTGS2, PTPN11, RBFOX3, RGS4, RORA, RPL36A-HNRNPH2, S100B, SCN10A, SCN11A, SCN1A, SCN1B, SCN2A, SCN2B, SCN3A, SCN3B, SCN4A, SCN4B, SCN5A, SCN7A, SCN8A, SCN9A, SCNN1A, SCNN1B, SCNN1D, SCNN1G, SCYL3, SEPTIN9, SH3TC2, SIGMAR1, SLC12A5, SLC17A4, SLC18A2, SLC1A2, SLC20A2, SLC6A4, SLC6A5, SLC6A9, SNAI2, SNAP25, SNX8, SOD1, SP9, SRC, SRGN, SST, STOML3, STXBP2, SV2B, SYP, TAC1, TACR1, TH, THBS4, TJP1, TLR4, TNF, TRPA1, TRPM8, TRPV1, TRPV2, TRPV3, TRPV4, TTC34, UCHL1, UPK2, UPK3A, USP5, VEGFA, VIP, WNT5A, ZBTB49, ZSCAN20
Column: CNS-31-e70255-s002.xlsx-PainRefGenes-Pain_reference_genes

Genes (186): ACTA2, ADAM22, ADAM23, ADCYAP1, ADD2, AGT, AHNAK, ALDOC, ANK1, ANK2, APBA1, ARHGEF11, ARRB1, BACE1, CACNA1A, CACNA1B, CACNA2D1, CACNA2D2, CACNB1, CACNG2, CALCA, CALM3, CAMK2A, CAMK2G, CCN1, CCNA1, CCND1, CCND2, CD44, CD99L2, CDK5, CLCN2, CNN1, CNTNAP1, COL1A1, DCTN1, DCTN2, DNM1, DPYSL2, DPYSL3, DPYSL5, DRP2, EFNA5, EGR1, EGR2, ENO2, EPB41, ERBB2, FLNB, FOS, GABBR1, GABBR2, GABRB3, GABRG2, GAP43, GFRA2, GNAO1, GNB5, GNG3, GNG4, GPI, GPX2, GRIK2, GRIK3, GRIN2B, HECW1, HTR3A, IKBKB, ISL1, KALRN, KCNA1, KCNA4, KCNAB2, KCNB1, KCND3, KCNJ3, KCNQ3, KLC1, L1CAM, LMOD1, LRRTM1, MAGED1, MAGI2, MAP1B, MAP2, MAPT, MBP, MECP2, MYH11, MYL9, NAPB, NCAM1, NEFH, NEFL, NES, NFASC, NFKBIA, NGFR, NIPSNAP1, NLGN3, NLGN4X, NR4A2, NRXN3, NSF, NSG1, OLFM1, OPTN, P2RX3, PCSK2, PFKM, PFKP, PGAM1, PIEZO2, PIRT, PKM, PLXNA4, PPARA, PPP2R2B, PPP5C, PRDX2, PRKCB, PRKCD, PRKCE, PRX, PSAP, PSMC3, PSMC5, PSMD2, PVALB, PXDN, RAMP2, RAPGEF4, RET, RGS4, RGS7BP, RIMS1, RPH3A, RYR2, S100A10, SCN10A, SCN11A, SCN1B, SCN3B, SCN4B, SCN8A, SCN9A, SH3GL2, SHANK2, SHISA9, SLC17A7, SNAP25, SNAP91, SOD1, SORCS2, SPTAN1, SST, STX18, STX5, STXBP1, SV2A, SYBU, SYN1, SYN2, SYT1, SYT2, SYT4, SYT9, TAC1, THY1, TJP2, TMOD1, TNFRSF21, TPI1, TRIM9, TRPM3, TRPV1, TRPV2, TTBK2, UBB, UCHL1, UNC13A, UQCRFS1, USP5, VAMP1, VAMP2, VDAC1
Column: CNS-31-e70255-s006.xlsx-Sheet1-Name

Genes (53): ADD2, APBA1, CACNA2D1, CALCA, CAMK2G, CD44, CLCN2, CNN1, DPYSL5, EGR2, ENO2, ERBB2, FLNB, GABRG2, GNAO1, GNG4, KALRN, KCNA4, KCND3, KCNQ3, KLC1, LMOD1, MYL9, NCAM1, NR4A2, OLFM1, OPTN, PFKM, PIEZO2, PLXNA4, PPP2R2B, PPP5C, PRKCD, PRX, PSMC3, PXDN, RAMP2, RGS4, RGS7BP, RPH3A, SCN1B, SCN9A, SNAP91, SORCS2, SPTAN1, STX18, SYBU, SYT2, SYT4, TJP2, TRPM3, TRPV2, VAMP2
Column: CNS-31-e70255-s001.xlsx-Sheet1-Genes

Genes (88): ACTA2, ADAM23, ADD2, AGT, AHNAK, APBA1, CACNA1A, CACNA1B, CACNA2D1, CACNB1, CALCA, CAMK2G, CD44, CLCN2, CNN1, CNTNAP1, COL1A1, DCTN1, DCTN2, DPYSL2, DPYSL5, EGR1, EGR2, ENO2, EPB41, ERBB2, FLNB, GABRB3, GABRG2, GNAO1, GNG4, GRIK2, KALRN, KCNA4, KCND3, KCNQ3, KLC1, LMOD1, MBP, MYL9, NAPB, NCAM1, NFASC, NR4A2, OLFM1, OPTN, PFKM, PGAM1, PIEZO2, PLXNA4, PPARA, PPP2R2B, PPP5C, PRKCD, PRKCE, PRX, PSMC3, PSMC5, PXDN, RAMP2, RAPGEF4, RET, RGS4, RGS7BP, RPH3A, S100A10, SCN1B, SCN3B, SCN9A, SHANK2, SNAP91, SORCS2, SPTAN1, STX18, STXBP1, SYBU, SYT1, SYT2, SYT4, SYT9, TAC1, TJP2, TMOD1, TRPM3, TRPV2, TTBK2, VAMP2, VDAC1
Column: CNS-31-e70255-s004.xlsx-Summary-Unnamed_0; CNS-31-e70255-s004.xlsx-Amygdala-Gene; CNS-31-e70255-s004.xlsx-Hypothalamus-Gene; CNS-31-e70255-s004.xlsx-Cerebellum-Gene; CNS-31-e70255-s004.xlsx-NAc-Gene; and 4 more

Paper: PMC11807727
